Paper: PMC4902972
Source: Rummagene, which extracts columns of genes from supplementary tables. Genes are given as human symbols even where the study used another organism, and not in the table's order.

Column: 13148_2016_234_MOESM8_ESM.xlsx-SupportTable4-Unnamed_2
Genes (5): CD59 CTNNB1 FOS SOD2 SPP1

Column: 13148_2016_234_MOESM3_ESM.xlsx-Table_S2-Supplemental_Table_2_a_list_of_differentially_expressed_genes
Genes (29): ABCG1 AOC1 APBB1IP BIRC3 CNKSR3 CXCL8 CXorf58 FLT1 IQUB ISM2 KLHL17 KRT6B LSAMP MAST3 MVB12B MYO3A OPTC PAPPA2 PHLDB2 PTMS RGS13 S100A8 S100A9 SERPINB11 SLC30A4 SPINK5 SRRM4 TNFAIP2 VEPH1

Column: 13148_2016_234_MOESM3_ESM.xlsx-Table_S2-Unnamed_10
Genes (28): ABCG1 AOC1 APBB1IP BIRC3 CNKSR3 CXCL8 FLT1 IQUB ISM2 KLHL17 KRT6B LSAMP MVB12B MYO3A OPTC PAPPA2 PHLDB2 PTMS RGS13 S100A8 S100A9 SERPINB11 SLC30A4 SPG21 SPINK5 SRRM4 TNFAIP2 VEPH1

Column: 13148_2016_234_MOESM3_ESM.xlsx-Table_S6-Table_S6_a_list_of_var-HpaII_sites_harboring_genes
Genes (27): ADARB2 AGAP1 C2CD4C CHLSN DIP2C DNAJC5 DOCK1 EIPR1 FOXQ1 HDAC4 INPP5A KCNMA1 LRMDA MAD1L1 NCOR2 NFATC1 NXPE4 PTPRN2 RASA3 SALL3 SDK1 SHANK2 TBCD TRAPPC9 TSNARE1 ZNF516 ZNF787
